Paper: PMC12503813
Gene lists read by software from the paper's tables and supplementary files (Rummagene). Names were converted to human gene symbols, whatever the organism studied; row order is not kept.

Column: v1.xml-Table_1-Gene
Genes (9): CDKN1A HMOX1 IER3 JUN MAFF PFKFB3 PLAUR SLC2A3 TGFBI
